Paper: PMC12514084
Gene lists read by software from the paper's tables and supplementary files (Rummagene). Names were converted to human gene symbols, whatever the organism studied; row order is not kept.

Column: 12672_2025_3700_MOESM1_ESM.xlsx-Table_S1-Table_S1_Data_Sources
Genes (30): ACADS, ACOX1, ACOX2, ACOX3, ACSS2, BRD4, CDYL, DPF2, GCDH, HDAC1, HDAC2, HDAC3, HDAC5, HDAC6, HDAC7, HDAC8, ID1, KAT2B, KAT5, KAT6A, KAT7, KAT8, MLLT3, SIRT1, SIRT2, SIRT3, SIRT6, SIRT7, TAF1, YEATS2

Column: 12672_2025_3700_MOESM1_ESM.xlsx-Table_S2-Table_S2_Summary_of_MR_Analysis_results_of_GCDH_and_RM
Genes (9): ACOX3, ACSS2, DPF2, GCDH, HDAC7, ID1, SIRT1, SIRT3, YEATS2
